Paper: PMC7640939
Source: Rummagene, which extracts columns of genes from supplementary tables. Genes are given as human symbols even where the study used another organism, and not in the table's order.

Column: BJR-9-731.nxml--Gene
Caption: Bio according to the manufacturer's instructions. cDNA was amplified using the primers shown in **Table I**  Primer sequences of quantitative polymerase chain reactionADAMTS-5MMP-3MMP-13NLRP3Caspase-1IL-1βGAPDH
Genes (5): GAPDH, NLRP3, ADAMTS5, MMP13, MMP3
